Paper: PMC6718415 (part 1 of 2)
Gene lists read by software from the paper's tables and supplementary files (Rummagene). Names were converted to human gene symbols, whatever the organism studied; row order is not kept.

Column: 41467_2019_11947_MOESM12_ESM.xlsx-Supplementary_Data_8-Unnamed_0
Caption: cluster that only has one up-regulated DEG, CD52 (Supplementary Fig. 6B and Supplementary Data **8**)  Supplementary Data 8
Genes (599): ABHD17A, ABI3, ACTB, ACTG1, ACTR2, ACTR3, ADD3, ADGRG1, AGTRAP, AK5, AKR1C3, ALDOA, ALOX5AP, ANKRD28, ANXA1, ANXA2, ANXA2R, ANXA4, ANXA6, AOAH, APMAP, APOBEC3C, APOBEC3G, APOL6, ARF6, ARHGAP11B, ARHGAP30, ARHGAP45, ARHGDIB, ARHGEF1, ARL4C, ARL6IP5, ARPC1B, ARPC2, ARPC3, ARPC4, ARPC5, ATF4, ATG2A, ATP1B3, ATP5F1B, ATP6V0E1, B2M, BCL2L11, BHLHE40, BIN2, BRK1, BSG, BTF3, BTG1, BTG2, C12orf57, C12orf75, C1orf162, C1orf174, C1orf21, CALM1, CALM3, CALR, CAP1, CAPG, CAPN2, CAPZB, CARD16, CARD19, CASP1, CASP8, CCL3, CCL3L1, CCL3L3, CCL4, CCL4L1, CCL4L2, CCL5, CCND3, CCNH, CCNL1, CD160, CD164, CD2, CD244, CD247, CD27, CD320, CD38, CD3E, CD44, CD47, CD52, CD53, CD63, CD69, CD7, CD74, CD8A, CD99, CDK2AP2, CDKN1A, CEMIP2, CEP78, CFL1, CIB1, CISD3, CLDND1, CLEC2B, CLIC1, CLIC3, CMC1, CNN2, COL9A2, COPS9, CORO1A, COTL1, COX6A1, CREM, CSRNP1, CST3, CST7, CTSC, CTSD, CTSW, CX3CR1, CXCR3, CYB5B, CYBA, CYCS, CYRIB, CYTH1, CYTIP, DAD1, DBI, DDIT4, DDX17, DDX3Y, DHRS7, DNAJA1, DNAJB11, DNAJB4, DNAJB6, DOK2, DSTN, DUSP1, DYNLL1, EEF1A1, EEF1B2, EFHD2, EHD1, EHD4, EIF1, EIF3E, EMP3, ENO1, EPC1, ETV3, EVL, F2R, FAM107B, FCER1G, FCGR3A, FCRL6, FEZ1, FGFBP2, FGR, FKBP11, FLNA, FOS, FOSB, FTH1, FUS, FUT7, FXYD5, FXYD7, FYN, GABARAPL1, GATA3, GCA, GCHFR, GIMAP7, GLIPR1, GLIPR2, GLRX, GNG2, GNG5, GNLY, GNPTAB, GOLGA7, GPR183, GPR82, GSAP, GSTP1, GTF3C1, GUK1, GYPC, GZMA, GZMB, GZMH, GZMK, GZMM, H1-2, H1-3, H1-4, H2BC12, H2BC21, HAPLN3, HCLS1, HCST, HDDC2, HELB, HERC5, HINT1, HIPK2, HLA-A, HLA-B, HLA-C, HLA-DRA, HLA-DRB1, HLA-E, HMOX2, HNRNPA2B1, HNRNPDL, HNRNPK, HOPX, HSP90AA1, HSP90B1, HSPA5, HSPA8, HSPB1, HVCN1, IDH2, IDI1, IDS, IER2, IER5, IFI27L2, IFIH1, IFIT1, IFIT2, IFIT3, IFITM2, IFITM3, IFNGR1, IFRD1, IGFBP4, IGFBP7, IL18R1, IL2RG, IL32, IL7R, INPP4B, IRF2BP2, ISG15, ITGAL, ITGAM, ITGB2, ITGB7, ITM2C, ITPRIP, JMJD6, JUN, JUNB, KLF10, KLF9, KLRB1, KLRD1, KLRF1, KLRG1, LAIR1, LAIR2, LAPTM5, LAT, LAT2, LAX1, LBH, LCK, LCP1, LDHA, LGALS1, LIMD2, LITAF, LLGL2, LMAN2, LMNB1, LRP10, LSM3, LSP1, LST1, LTA, LTA4H, LTB, LYAR, MANF, MAP1LC3B, MAPK1, MRPL10, MSN, MT1X, MT2A, MTSS1, MVD, MYBL1, MYH9, MYL12A, MYL12B, MYL6, MYO1F, MYO1G, MYOM2, NANS, NAP1L1, NBEAL1, NCOA1, NCR3, NDUFA6, NDUFB2, NEDD9, NFKBIA, NFKBID, NFKBIZ, NKG7, NOP53, NSMCE1, OASL, OAZ1, OSTF1, P4HB, PABPC1, PAXX, PCMT1, PDCD4, PDE4D, PDIA3, PDIA4, PDIA6, PFN1, PGAM1, PHPT1, PIGT, PIK3R1, PIP4K2A, PITPNC1, PKN1, PLAAT3, PLAAT4, PLAC8, PLEK, PLEKHF1, PLP2, POLR2G, POLR3GL, POMP, PPDPF, PPIA, PPIB, PPP1CA, PPP1R15A, PPP1R18, PPP1R9A, PPP2R5C, PRDM1, PRF1, PRKCH, PRR13, PRSS23, PRSS57, PSAP, PSMA7, PSMB10, PSMB9, PSMD8, PTCH2, PTGDS, PTGER2, PTGER4, PTPN12, PTPN18, PTPN6, PTPRC, PTPRCAP, PXN, PYHIN1, RAB29, RAB5C, RAB5IF, RAC2, RACK1, RAP1B, RAP1GAP2, RBM38, RGS1, RGS2, RHOA, RHOC, RHOG, RNF166, RNF167, RORA, RPA2, RPL10, RPL10A, RPL11, RPL12, RPL13, RPL13A, RPL17, RPL18, RPL18A, RPL19, RPL21, RPL22, RPL23, RPL23A, RPL26, RPL27, RPL27A, RPL28, RPL29, RPL3, RPL30, RPL31, RPL32, RPL34, RPL35, RPL35A, RPL36, RPL36A, RPL37, RPL37A, RPL38, RPL39, RPL4, RPL5, RPL6, RPL7, RPL7A, RPL8, RPL9, RPLP0, RPLP1, RPLP2, RPS10, RPS11, RPS12, RPS13, RPS14, RPS15, RPS15A, RPS16, RPS17, RPS18, RPS19, RPS2, RPS20, RPS21, RPS23, RPS24, RPS25, RPS27, RPS27A, RPS28, RPS29, RPS3, RPS3A, RPS4X, RPS5, RPS6, RPS7, RPS8, RPS9, RPSA, RPSA2, RRBP1, RTN4, S100A11, S100A4, S100A6, S1PR5, SAMD3, SAP18, SASH3, SBDS, SBF2, SCAND1, SCP2, SDCBP, SDF2L1, SEC11A, SELENOK, SELENOT, SELL, SELPLG, SERF2, SGSM3, SH2D1A, SH2D2A, SH3BGRL3, SH3KBP1, SHISA5, SIRT2, SKAP1, SLC15A4, SLC2A3, SLC44A1, SLC44A2, SMDT1, SNRPB, SNRPG, SORL1, SOX4, SPCS2, SPINK2, SPN, SPOCK2, SPON2, SPTSSB, SRGN, SRP19, SRSF3, SSBP2, SSBP3, STAT4, STING1, SUB1, SUMF2, SUN2, SUPT4H1, SURF4, SYNE2, SYNGR1, SYPL1, SYTL1, TAGLN2, TBC1D10C, TCF25, TCF7, TFDP2, TGFB1, TGIF1, THEMIS2, TIGIT, TIMP1, TLE5, TMA7, TMBIM6, TMED9, TMEM123, TMEM14C, TMEM59, TMEM71, TMSB10, TMSB4X, TNF, TNFAIP3, TNFRSF14, TNFRSF18, TNFRSF1B, TNFRSF4, TNIP1, TPM3, TPT1, TRAPPC1, TRIM22, TRIM26, TSEN54, TTC38, TXK, TXNIP, UBB, UBC, UBE2F, UBE2L3, UBL5, UCP2, UPP1, UQCR10, VAMP5, VAMP8, VASP, VIM, VPS37B, WDR1, WDR74, WIPF1, XCL1, XCL2, YBX1, YPEL5, YWHAB, YWHAZ, ZAP70, ZBP1, ZBTB16, ZBTB20, ZC3H12A, ZC3HAV1, ZCCHC17, ZEB2, ZFP36L1, ZNF331, ZNF428

Column: 41467_2019_11947_MOESM12_ESM.xlsx-Supplementary_Data_8-gene
Caption: cluster that only has one up-regulated DEG, CD52 (Supplementary Fig. 6B and Supplementary Data **8**)  Supplementary Data 8
Genes (610): ABHD17A, ABI3, ACTB, ACTG1, ACTR2, ACTR3, ADD3, ADGRG1, AGTRAP, AK5, AKR1C3, ALDOA, ALOX5AP, ANKRD28, ANXA1, ANXA2, ANXA2R, ANXA4, ANXA6, AOAH, APMAP, APOBEC3C, APOBEC3G, APOL6, ARF6, ARHGAP11B, ARHGAP30, ARHGAP45, ARHGDIB, ARHGEF1, ARL4C, ARL6IP5, ARPC1B, ARPC2, ARPC3, ARPC4, ARPC5, ATF4, ATG2A, ATP1B3, ATP5F1B, ATP6V0E1, B2M, BCL2L11, BHLHE40, BIN2, BRK1, BSG, BTF3, BTG1, BTG2, C12orf57, C12orf75, C1orf162, C1orf174, C1orf21, CALM1, CALM3, CALR, CAP1, CAPG, CAPN2, CAPZB, CARD16, CARD19, CASP1, CASP8, CCL3, CCL3L1, CCL3L3, CCL4, CCL4L1, CCL4L2, CCL5, CCND3, CCNH, CCNL1, CD160, CD164, CD2, CD244, CD247, CD27, CD320, CD38, CD3E, CD44, CD47, CD52, CD53, CD63, CD69, CD7, CD74, CD8A, CD99, CDK2AP2, CDKN1A, CEMIP2, CEP78, CFL1, CIB1, CISD3, CLDND1, CLEC2B, CLIC1, CLIC3, CMC1, CNN2, COL9A2, COPS9, CORO1A, COTL1, COX6A1, CREM, CSRNP1, CST3, CST7, CTSC, CTSD, CTSW, CX3CR1, CXCR3, CXCR4, CYB5B, CYBA, CYCS, CYRIB, CYTH1, CYTIP, DAD1, DBI, DDIT4, DDX17, DDX3Y, DHRS7, DNAJA1, DNAJB11, DNAJB4, DNAJB6, DOK2, DSTN, DUSP1, DYNLL1, EEF1A1, EEF1B2, EFHD2, EHD1, EHD4, EIF1, EIF3E, EMP3, ENO1, EPC1, ETV3, EVL, F2R, FAM107B, FCER1G, FCGR3A, FCRL6, FEZ1, FGFBP2, FGR, FKBP11, FLNA, FOS, FOSB, FTH1, FUS, FUT7, FXYD5, FXYD7, FYN, GABARAPL1, GATA3, GCA, GCHFR, GIMAP7, GLIPR1, GLIPR2, GLRX, GNG2, GNG5, GNLY, GNPTAB, GOLGA7, GPR183, GPR82, GSAP, GSTP1, GTF3C1, GUK1, GYPC, GZMA, GZMB, GZMH, GZMK, GZMM, H1-2, H1-3, H1-4, H2BC12, H2BC21, HAPLN3, HCLS1, HCST, HDDC2, HELB, HERC5, HINT1, HIPK2, HLA-A, HLA-B, HLA-C, HLA-DRA, HLA-DRB1, HLA-E, HMOX2, HNRNPA2B1, HNRNPDL, HNRNPK, HOPX, HSP90AA1, HSP90B1, HSPA5, HSPA8, HSPB1, HVCN1, IDH2, IDI1, IDS, IER2, IER5, IFI27L2, IFIH1, IFIT1, IFIT2, IFIT3, IFITM2, IFITM3, IFNGR1, IFRD1, IGFBP4, IGFBP7, IL18R1, IL2RG, IL32, IL7R, INPP4B, IRF2BP2, ISG15, ITGAL, ITGAM, ITGB2, ITGB7, ITM2C, ITPRIP, JMJD6, JUN, JUNB, KLF10, KLF9, KLRB1, KLRC1, KLRD1, KLRF1, KLRG1, LAIR1, LAIR2, LAPTM5, LAT, LAT2, LAX1, LBH, LCK, LCP1, LDHA, LGALS1, LIMD2, LITAF, LLGL2, LMAN2, LMNB1, LRP10, LSM3, LSP1, LST1, LTA, LTA4H, LTB, LYAR, MANF, MAP1LC3B, MAPK1, MRPL10, MSN, MT1X, MT2A, MTSS1, MVD, MYBL1, MYH9, MYL12A, MYL12B, MYL6, MYO1F, MYO1G, MYOM2, NANS, NAP1L1, NBEAL1, NCOA1, NCR3, NDUFA6, NDUFB2, NEDD9, NFKBIA, NFKBID, NFKBIZ, NKG7, NOP53, NR4A2, NSMCE1, OASL, OAZ1, OSTF1, P4HB, PABPC1, PAXX, PCMT1, PDCD4, PDE4D, PDIA3, PDIA4, PDIA6, PFN1, PGAM1, PHPT1, PIGT, PIK3R1, PIP4K2A, PITPNC1, PKN1, PLAAT3, PLAAT4, PLAC8, PLEK, PLEKHF1, PLP2, PMAIP1, POLR2G, POLR3GL, POMP, PPDPF, PPIA, PPIB, PPP1CA, PPP1R15A, PPP1R18, PPP1R9A, PPP2R5C, PRDM1, PRF1, PRKCH, PRR13, PRSS23, PRSS57, PSAP, PSMA7, PSMB10, PSMB9, PSMD8, PTCH2, PTGDS, PTGER2, PTGER4, PTPN12, PTPN18, PTPN6, PTPRC, PTPRCAP, PXN, PYHIN1, RAB29, RAB5C, RAB5IF, RAC2, RACK1, RAP1B, RAP1GAP2, RBM38, RBM39, RGS1, RGS2, RHOA, RHOC, RHOG, RNF166, RNF167, RORA, RPA2, RPL10, RPL10A, RPL11, RPL12, RPL13, RPL13A, RPL17, RPL18, RPL18A, RPL19, RPL21, RPL22, RPL23, RPL23A, RPL26, RPL27, RPL27A, RPL28, RPL29, RPL3, RPL30, RPL31, RPL32, RPL34, RPL35, RPL35A, RPL36, RPL36A, RPL37, RPL37A, RPL38, RPL39, RPL4, RPL5, RPL6, RPL7, RPL7A, RPL8, RPL9, RPLP0, RPLP1, RPLP2, RPS10, RPS11, RPS12, RPS13, RPS14, RPS15, RPS15A, RPS16, RPS17, RPS18, RPS19, RPS2, RPS20, RPS21, RPS23, RPS24, RPS25, RPS27, RPS27A, RPS28, RPS29, RPS3, RPS3A, RPS4X, RPS4Y1, RPS5, RPS6, RPS7, RPS8, RPS9, RPSA, RPSA2, RRBP1, RTN4, S100A11, S100A4, S100A6, S1PR5, SAMD3, SAP18, SASH3, SBDS, SBF2, SCAND1, SCP2, SDCBP, SDF2L1, SEC11A, SELENOK, SELENOT, SELL, SELPLG, SERF2, SERTAD1, SGSM3, SH2D1A, SH2D2A, SH3BGRL3, SH3KBP1, SHISA5, SIRT2, SKAP1, SLC15A4, SLC2A3, SLC44A1, SLC44A2, SMDT1, SNRPB, SNRPG, SORL1, SOX4, SPCS2, SPINK2, SPN, SPOCK2, SPON2, SPTSSB, SRGN, SRP19, SRSF2, SRSF3, SSBP2, SSBP3, STAT4, STING1, SUB1, SUMF2, SUN2, SUPT4H1, SURF4, SYNE2, SYNGR1, SYPL1, SYTL1, TAGLN2, TBC1D10C, TCF25, TCF7, TFDP2, TGFB1, TGIF1, THEMIS2, TIGIT, TIMP1, TLE5, TMA7, TMBIM6, TMED9, TMEM107, TMEM123, TMEM14C, TMEM59, TMEM71, TMSB10, TMSB4X, TNF, TNFAIP3, TNFRSF14, TNFRSF18, TNFRSF1B, TNFRSF4, TNIP1, TPM3, TPT1, TRAPPC1, TRIM22, TRIM26, TSEN54, TSPYL2, TTC38, TXK, TXNIP, UBB, UBC, UBE2F, UBE2L3, UBL5, UCP2, UPP1, UQCR10, VAMP5, VAMP8, VASP, VIM, VPS37B, WDR1, WDR74, WIPF1, XCL1, XCL2, YBX1, YPEL5, YWHAB, YWHAZ, ZAP70, ZBP1, ZBTB16, ZBTB20, ZC3H12A, ZC3HAV1, ZCCHC17, ZEB2, ZFP36, ZFP36L1, ZNF331, ZNF428

Column: 41467_2019_11947_MOESM6_ESM.xlsx-Supplementary_Data_2-Unnamed_0
Caption: neighbor embedding (t-SNE) plot where each dot represents a single cell (Figs. 1a and **2**)  Supplementary Data 2
Genes (588): ABHD17A, ABI3, ACTB, ACTG1, ACTR2, ACTR3, ADCY7, ADGRG1, AGTRAP, AK5, AKNA, AKR1C3, ALDOA, ALOX5AP, ANXA2, ANXA4, ANXA6, AOAH, APLP2, APMAP, APOBEC3C, APOBEC3G, ARF1, ARHGAP30, ARHGAP9, ARHGDIB, ARHGEF3, ARID5B, ARL4A, ARL4C, ARL6IP1, ARL6IP5, ARPC1B, ARPC2, ARPC3, ARPC4, ARPC5, ARPC5L, ATF4, ATP1B3, ATP5F1B, ATP5MF, ATP6V0E1, ATP6V1F, B2M, BATF, BCL2L1, BIN2, BIRC3, BRK1, BSG, BTF3, BTG2, C12orf75, C1orf21, CALM1, CALR, CAP1, CAPG, CAPN12, CAPN2, CAPNS1, CAPZA1, CAPZB, CARD16, CARD19, CASP1, CCDC28B, CCDC85B, CCL3, CCL4, CCL5, CCND3, CCNL1, CCR7, CD160, CD164, CD2, CD244, CD247, CD27, CD2BP2, CD38, CD3D, CD3E, CD44, CD52, CD53, CD69, CD74, CD99, CDK2AP2, CELF2, CEMIP2, CFL1, CIB1, CISD3, CLDND1, CLIC1, CLIC3, CMC1, CNN2, CORO1A, COTL1, COX6A1, COX6B1, COX8A, CRIP1, CSK, CSRNP1, CST7, CTSC, CTSD, CX3CR1, CXCR3, CXCR4, CYB5B, CYBA, CYCS, CYRIB, DAB2, DAD1, DBI, DENND2D, DHRS3, DHRS7, DNAJB11, DNAJB6, DOK2, DSTN, DUSP1, DYNLL1, EBP, EEF1A1, EEF1B2, EEF1D, EEF2, EFHD2, EIF3E, EIF3H, EIF4B, EMP3, ENO1, ERBB2, EVL, FAM107B, FAU, FBXO6, FCER1G, FCGR3A, FCRL6, FERMT3, FEZ1, FGFBP2, FGR, FKBP11, FLNA, FLNB, FOS, FOSB, FUT7, FXYD2, FXYD5, FXYD7, GADD45B, GATA3, GCHFR, GIMAP4, GIMAP7, GLIPR1, GLIPR2, GLRX, GNG2, GNLY, GNPTAB, GPR183, GPR82, GSAP, GSTP1, GTF3C6, GUK1, GZMA, GZMB, GZMH, GZMK, GZMM, H2BC12, H2BC21, H3-3A, HAPLN3, HCLS1, HCST, HDDC2, HELZ, HINT1, HIPK2, HLA-A, HLA-B, HLA-C, HLA-DQB1, HLA-DRA, HLA-DRB1, HLA-E, HMOX2, HNRNPA3, HNRNPDL, HNRNPF, HOPX, HSP90B1, HSPA5, HSPB1, ID2, IDH2, IDI1, IER2, IFI27L2, IFITM3, IFNGR1, IFRD1, IGF2R, IGFBP4, IGFBP7, IL18R1, IL2RG, IL7R, IMPDH1, INPP4B, ITGAL, ITGAX, ITGB2, ITGB7, ITM2B, IVNS1ABP, JUN, JUNB, KDELR2, KIF19, KLF6, KLHDC3, KLRC1, KLRC2, KLRF1, KLRG1, LAIR1, LAIR2, LAPTM5, LAT2, LBH, LCP1, LDHA, LDHB, LDLRAP1, LEF1, LGALS1, LGALS9B, LIM2, LITAF, LMAN2, LPCAT1, LPXN, LSP1, LST1, LTA4H, LTB, LYAR, MANF, MAPK1, MAPRE2, MCUB, MICOS10, MIEN1, MRPL10, MSN, MT-ND1, MT-ND2, MT2A, MTSS1, MVD, MYADM, MYBL1, MYC, MYH9, MYL12A, MYL12B, MYL6, MYO1F, MYO1G, MYOM2, NAA38, NACA, NAP1L1, NBEAL1, NCF1, NCR3, NDUFA12, NDUFA2, NDUFA6, NDUFB2, NDUFB7, NEIL1, NFKBIA, NFKBIZ, NHERF1, NKG7, NKTR, NMUR1, NOP10, NOP53, NOSIP, NPM1, NR4A2, NSMCE1, OAZ1, OCIAD2, OSTF1, P4HB, PABPC1, PCSK5, PDIA3, PDIA4, PDIA6, PFN1, PGAM1, PIK3R1, PLAAT3, PLAAT4, PLAC8, PLEK, PLEKHF1, PLP2, PMAIP1, POLD4, POLR2G, POMP, PPIA, PPIB, PPP1CA, PPP1R15A, PPP1R18, PPP2R5C, PPP4C, PRDM1, PRDX5, PREX1, PRF1, PRKCH, PRR13, PRR5, PRSS23, PRSS57, PSAP, PSMA7, PSMB10, PSMB2, PSMB3, PSMB8, PSMB9, PSME2, PTGER2, PTPN12, PTPN18, PTPRC, PTPRCAP, PTPRE, PYHIN1, PYROXD2, RAB27A, RAB37, RAB5C, RAB8A, RAC2, RACK1, RALY, RAP1B, RHOA, RHOC, RHOG, RNF166, RNF167, RNF213, RORA, RPA2, RPL10, RPL10A, RPL11, RPL12, RPL13, RPL13A, RPL14, RPL15, RPL17, RPL18, RPL18A, RPL19, RPL21, RPL22, RPL23, RPL23A, RPL24, RPL26, RPL27, RPL27A, RPL28, RPL29, RPL3, RPL30, RPL31, RPL32, RPL34, RPL35, RPL35A, RPL36, RPL36A, RPL37, RPL37A, RPL38, RPL39, RPL4, RPL41, RPL5, RPL6, RPL7, RPL7A, RPL8, RPL9, RPLP0, RPLP1, RPLP2, RPS10, RPS11, RPS12, RPS13, RPS14, RPS15, RPS15A, RPS16, RPS18, RPS19, RPS2, RPS20, RPS21, RPS23, RPS24, RPS25, RPS26, RPS27, RPS27A, RPS28, RPS29, RPS3, RPS3A, RPS4X, RPS5, RPS6, RPS7, RPS8, RPS9, RPSA, RPSA2, RSL1D1, RSRP1, S100A11, S100A4, S100A6, S1PR5, SAMD3, SAP18, SASH3, SCP2, SDF2L1, SDR42E2, SEC11A, SEC61B, SELENOK, SELENOT, SELL, SELPLG, SERF2, SERPINB1, SERTAD1, SFT2D1, SH2D1A, SH2D1B, SH2D2A, SH3BGRL3, SH3GLB1, SHISA5, SIGLEC7, SKAP1, SLAMF7, SLC38A2, SLC44A1, SLC44A2, SNRPB, SNRPG, SOX4, SPCS2, SPCS3, SPINK2, SPINT2, SPN, SPON2, SPTSSB, SRGN, SSBP3, STAT4, STING1, STK10, STOM, STXBP2, SUB1, SUPT4H1, SYNE1, SYNE2, SYNGR1, SYTL1, TAGLN2, TAP1, TBC1D10C, TBCB, TBX21, TBXAS1, TCF7, TEX264, TFDP2, TGFB1, TGFBR3, THEMIS2, TIAM1, TIGIT, TIPIN, TLE5, TMA7, TMBIM6, TMED10, TMED9, TMEM123, TMEM14B, TMEM14C, TMEM273, TMEM50A, TMEM59, TMEM71, TMEM9B, TMSB10, TMSB4X, TNFRSF18, TNFRSF1A, TNFRSF1B, TOMM7, TPM3, TPST2, TPT1, TRA2B, TRAPPC1, TRIM22, TSC22D3, TSEN54, TSPAN14, TSPYL2, TTC38, UAP1, UBA52, UBB, UBE2F, UBE2L3, UBE2L6, UBL5, UCP2, UPP1, VAMP8, VASP, VCP, WDR1, WDR74, XCL1, XCL2, YME1L1, YWHAZ, ZAP70, ZBTB16, ZCCHC17, ZEB2, ZFAND6, ZFP36, ZNF331, ZNF428, ZNF90

Column: 41467_2019_11947_MOESM6_ESM.xlsx-Supplementary_Data_2-gene
Caption: neighbor embedding (t-SNE) plot where each dot represents a single cell (Figs. 1a and **2**)  Supplementary Data 2
Genes (599): ABHD17A, ABI3, ACTB, ACTG1, ACTR2, ACTR3, ADCY7, ADGRG1, AGTRAP, AK5, AKNA, AKR1C3, ALDOA, ALOX5AP, ANXA2, ANXA4, ANXA6, AOAH, APLP2, APMAP, APOBEC3C, APOBEC3G, ARF1, ARHGAP30, ARHGAP9, ARHGDIB, ARHGEF3, ARID5B, ARL4A, ARL4C, ARL6IP1, ARL6IP5, ARPC1B, ARPC2, ARPC3, ARPC4, ARPC5, ARPC5L, ATF4, ATP1B3, ATP5F1B, ATP5MF, ATP6V0E1, ATP6V1F, B2M, BATF, BCL2L1, BIN2, BIRC3, BRK1, BSG, BTF3, BTG2, C12orf75, C1orf21, CALM1, CALR, CAP1, CAPG, CAPN12, CAPN2, CAPNS1, CAPZA1, CAPZB, CARD16, CARD19, CASP1, CCDC28B, CCDC85B, CCL3, CCL4, CCL5, CCND3, CCNL1, CCR7, CD160, CD164, CD2, CD244, CD247, CD27, CD2BP2, CD38, CD3D, CD3E, CD44, CD52, CD53, CD69, CD74, CD99, CDK2AP2, CELF2, CEMIP2, CFL1, CIB1, CISD3, CLDND1, CLIC1, CLIC3, CMC1, CNN2, CORO1A, COTL1, COX6A1, COX6B1, COX8A, CRIP1, CSK, CSRNP1, CST7, CTSC, CTSD, CX3CR1, CXCR3, CXCR4, CYB5B, CYBA, CYCS, CYRIB, DAB2, DAD1, DBI, DDIT4, DENND2D, DHRS3, DHRS7, DNAJB11, DNAJB6, DOK2, DSTN, DUSP1, DYNLL1, EBP, EEF1A1, EEF1B2, EEF1D, EEF2, EFHD2, EIF3E, EIF3H, EIF4B, EMP3, ENO1, ERBB2, EVL, FAM107B, FAU, FBXO6, FCER1G, FCGR3A, FCRL6, FERMT3, FEZ1, FGFBP2, FGR, FKBP11, FLNA, FLNB, FOS, FOSB, FUT7, FXYD2, FXYD5, FXYD7, GADD45B, GATA3, GCHFR, GIMAP4, GIMAP7, GLIPR1, GLIPR2, GLRX, GNG2, GNLY, GNPTAB, GPR183, GPR82, GSAP, GSTP1, GTF3C6, GUK1, GZMA, GZMB, GZMH, GZMK, GZMM, H1-2, H1-3, H1-4, H2BC12, H2BC21, H3-3A, HAPLN3, HAVCR2, HCLS1, HCST, HDDC2, HELZ, HINT1, HIPK2, HLA-A, HLA-B, HLA-C, HLA-DQB1, HLA-DRA, HLA-DRB1, HLA-E, HMOX2, HNRNPA3, HNRNPDL, HNRNPF, HOPX, HSP90B1, HSPA5, HSPB1, ID2, IDH2, IDI1, IER2, IFI27L2, IFITM3, IFNG, IFNGR1, IFRD1, IGF2R, IGFBP4, IGFBP7, IL18R1, IL2RG, IL7R, IMPDH1, INPP4B, ITGAL, ITGAX, ITGB2, ITGB7, ITM2B, IVNS1ABP, JUN, JUNB, KDELR2, KIF19, KLF6, KLHDC3, KLRC1, KLRC2, KLRF1, KLRG1, LAIR1, LAIR2, LAPTM5, LAT2, LBH, LCP1, LDHA, LDHB, LDLRAP1, LEF1, LGALS1, LGALS9B, LIM2, LITAF, LMAN2, LPCAT1, LPXN, LSP1, LST1, LTA4H, LTB, LYAR, MANF, MAPK1, MAPRE2, MCUB, MICOS10, MIEN1, MRPL10, MSN, MT-ND1, MT-ND2, MT2A, MTSS1, MVD, MYADM, MYBL1, MYC, MYH9, MYL12A, MYL12B, MYL6, MYO1F, MYO1G, MYOM2, NAA38, NACA, NAP1L1, NBEAL1, NCF1, NCR3, NDUFA12, NDUFA2, NDUFA6, NDUFB2, NDUFB7, NEIL1, NFKBIA, NFKBIZ, NHERF1, NKG7, NKTR, NMUR1, NOP10, NOP53, NOSIP, NPM1, NR4A2, NSMCE1, OAZ1, OCIAD2, OSTF1, P4HB, PABPC1, PCSK5, PDIA3, PDIA4, PDIA6, PFN1, PGAM1, PIK3R1, PLAAT3, PLAAT4, PLAC8, PLEK, PLEKHF1, PLP2, PMAIP1, POLD4, POLR2G, POMP, PPIA, PPIB, PPP1CA, PPP1R15A, PPP1R18, PPP2R5C, PPP4C, PRDM1, PRDX5, PREX1, PRF1, PRKCH, PRR13, PRR5, PRSS23, PRSS57, PSAP, PSMA7, PSMB10, PSMB2, PSMB3, PSMB8, PSMB9, PSME2, PTGER2, PTPN12, PTPN18, PTPRC, PTPRCAP, PTPRE, PYHIN1, PYROXD2, RAB27A, RAB37, RAB5C, RAB5IF, RAB8A, RAC2, RACK1, RALY, RAP1B, RASSF4, RGS2, RHOA, RHOC, RHOG, RNF166, RNF167, RNF213, RORA, RPA2, RPL10, RPL10A, RPL11, RPL12, RPL13, RPL13A, RPL14, RPL15, RPL17, RPL18, RPL18A, RPL19, RPL21, RPL22, RPL23, RPL23A, RPL24, RPL26, RPL27, RPL27A, RPL28, RPL29, RPL3, RPL30, RPL31, RPL32, RPL34, RPL35, RPL35A, RPL36, RPL36A, RPL37, RPL37A, RPL38, RPL39, RPL4, RPL41, RPL5, RPL6, RPL7, RPL7A, RPL8, RPL9, RPLP0, RPLP1, RPLP2, RPS10, RPS11, RPS12, RPS13, RPS14, RPS15, RPS15A, RPS16, RPS18, RPS19, RPS2, RPS20, RPS21, RPS23, RPS24, RPS25, RPS26, RPS27, RPS27A, RPS28, RPS29, RPS3, RPS3A, RPS4X, RPS5, RPS6, RPS7, RPS8, RPS9, RPSA, RPSA2, RSL1D1, RSRP1, S100A11, S100A4, S100A6, S1PR5, SAMD3, SAP18, SASH3, SCP2, SDF2L1, SDR42E2, SEC11A, SEC61B, SELENOK, SELENOT, SELL, SELPLG, SERF2, SERPINB1, SERTAD1, SFT2D1, SH2D1A, SH2D1B, SH2D2A, SH3BGRL3, SH3GLB1, SHISA5, SIGLEC7, SKAP1, SLAMF7, SLC38A2, SLC44A1, SLC44A2, SNRPB, SNRPG, SOX4, SPCS2, SPCS3, SPINK2, SPINT2, SPN, SPON2, SPTSSB, SRGN, SSBP3, STAT4, STING1, STK10, STOM, STXBP2, SUB1, SUPT4H1, SYNE1, SYNE2, SYNGR1, SYTL1, TAGLN2, TAP1, TBC1D10C, TBCB, TBX21, TBXAS1, TCF7, TEX264, TFDP2, TGFB1, TGFBR3, THEMIS2, TIAM1, TIGIT, TIPIN, TLE5, TMA7, TMBIM6, TMED10, TMED9, TMEM107, TMEM123, TMEM14B, TMEM14C, TMEM273, TMEM50A, TMEM59, TMEM71, TMEM9B, TMSB10, TMSB4X, TNFRSF18, TNFRSF1A, TNFRSF1B, TOMM7, TPM3, TPST2, TPT1, TRA2B, TRAPPC1, TRIM22, TSC22D3, TSEN54, TSPAN14, TSPYL2, TTC38, UAP1, UBA52, UBB, UBE2F, UBE2L3, UBE2L6, UBL5, UCP2, UPP1, VAMP8, VASP, VCP, VIM, WDR1, WDR74, XCL1, XCL2, YME1L1, YWHAZ, ZAP70, ZBTB16, ZCCHC17, ZEB2, ZFAND6, ZFP36, ZNF331, ZNF428, ZNF90
